Paper: PMC7536581
Source: Rummagene, which extracts columns of genes from supplementary tables. Genes are given as human symbols even where the study used another organism, and not in the table's order.

Column: mmc2.xlsx-S1-Table_S1_Gene_significance_calculated_from_the_sim_max_algorithm; mmc2.xlsx-S2-Table_S2_Gene_significance_calculated_from_the_sim_cm_algorithm; mmc2.xlsx-S3-Unnamed_1; mmc2.xlsx-S5-Table_S5_Gene_pvalues; mmc2.xlsx-S6-Unnamed_8; and 1 more
Caption: allow for a meaningful estimate of the frequencies of clinical features in the cohort (**Table S4**)  Tables S1–S6
Genes (41): ANKRD11 ANKRD17 AP2M1 CACNA1A CACNA1E CACNB4 CASKIN1 CDKL5 CHD2 COL3A1 DHDDS DNM1 GABBR2 GABRA1 GABRB3 GNAO1 GRIN1 INO80 IQSEC2 KCNA2 KCNB1 KCNQ2 KCNT1 NBEA NEXMIF PCDH19 PPP3CA PURA RANGAP1 SCN1A SCN2A SCN8A SLC35A2 SLC6A1 SPTAN1 SPTBN1 STX1B STXBP1 SYNGAP1 UNC13A WDR45
